Paper: PMC6749888
Gene lists read by software from the paper's tables and supplementary files (Rummagene). Names were converted to human gene symbols, whatever the organism studied; row order is not kept.

Column: izz070_suppl_supplementary_table_s1.docx-0-Staining_of_mouse_tissues
Caption: and 2% normal goat serum. Antigen retrieval, primary antibodies, and dilutions are listed in **Supplementary Table 1**  Click here for additional data file
Genes (5): MMP10 MMP13 MMP3 MMP7 MMP8
